Paper: PMC5976773 (part 2 of 3)
Gene lists read by software from the paper's tables and supplementary files (Rummagene). Names were converted to human gene symbols, whatever the organism studied; row order is not kept.

Column: 41598_2018_26495_MOESM4_ESM.xlsx-35_DIV_-_GS_ASD_-_kME_MM-Gene_Name
Caption: ASD, we optimized a differentiation protocol (Suppl. Table 1) that mimics cortical neurogenesis (Suppl. **Figure 4**)  Supplementary data file 3
Genes (2070): A2M, AADAT, AAK1, AAMDC, AASDHPPT, ABCA8, ABCB4, ABCG1, ABCG2, ABHD15, ABHD3, ABL2, ABLIM3, ABTB3, ACADSB, ACAN, ACBD7, ACER2, ACOT7, ACOT9, ACSS3, ACTG2, ACTR3C, ACTR6, ACTRT3, ADAM19, ADAM20, ADAMTS17, ADAMTS19, ADAMTS20, ADAR, ADCY8, ADGRA1, ADGRA3, ADO, ADORA1, ADPRM, ADPRS, ADRM1, AFF1, AGAP9, AGFG1, AGO2, AGO3, AGPAT2, AGPS, AGTPBP1, AIF1L, AIFM1, AIP, AK4, AKAP11, AKAP14, AKAP7, AKIP1, AKR7A2, ALB, ALDH3A2, ALDH7A1, ALG10, ALG14, ALKBH3, ALPK1, ALX1, AMMECR1, AMMECR1L, AMOT, ANAPC11, ANAPC16, ANGPTL1, ANK2, ANKAR, ANKDD1B, ANKFY1, ANKMY2, ANKRD17, ANKRD18A, ANKRD30B, ANKRD36C, ANKRD37, ANKRD7, ANO4, ANXA4, AOC2, AOC3, AP1S1, AP1S2, AP2M1, AP2S1, AP4E1, AP5M1, APEH, APEX2, APH1A, APH1B, APLP2, APOBEC3B, APOE, ARAP3, ARF1, ARFGAP3, ARFGEF1, ARFGEF2, ARFIP2, ARHGAP28, ARHGDIG, ARID5B, ARIH1, ARL10, ARL13B, ARL17A, ARL5B, ARL6, ARLN, ARMC8, ARMC9, ARMCX2, ARMCX6, ARPC5, ARRB1, ARSB, ARX, ASAH2B, ASIC2, ASL, ASNS, ASXL2, ATAD2B, ATF5, ATG101, ATG16L1, ATG2B, ATG5, ATL3, ATP23, ATP2B2, ATP2C1, ATP5F1B, ATP5F1D, ATP5IF1, ATP5ME, ATP6V1E1, ATP8A1, ATXN10, ATXN7, AURKAIP1, AVPI1, AXL, B3GAT2, B3GNT2, B4GALNT1, B4GALNT3, BAALC, BAIAP2L1, BAX, BBOX1, BBS7, BCL2, BCL2L14, BCL2L15, BDNF, BEAN1, BEND4, BEND6, BEX4, BHLHE22, BICD1, BIRC6, BLTP3A, BLTP3B, BLVRB, BMERB1, BMP2K, BMP5, BNIP1, BPNT1, BPNT2, BRF2, BRK1, BRMS1L, BRWD1, BZW2, C10orf67, C11orf65, C19orf25, C1GALT1C1L, C1QTNF3, C1orf52, C2CD2L, C2orf15, C2orf66, C2orf72, C3orf70, C4orf36, C6orf163, C6orf62, C8orf34, C8orf58, C9orf153, CA8, CAB39L, CACNA1A, CACNA1B, CACNA2D1, CALCB, CALY, CAMK4, CAMKK1, CAMSAP2, CAPN6, CAPNS1, CAPRIN1, CASD1, CBLB, CBLN2, CBX1, CBY1, CC2D2A, CCDC124, CCDC137, CCDC14, CCDC144A, CCDC160, CCDC28A, CCDC3, CCDC50, CCDC6, CCDC71, CCDC8, CCNK, CCNT2, CCP110, CCSER2, CD151, CD163L1, CD247, CD248, CD2BP2, CD8A, CD9, CDH26, CDH8, CDHR1, CDK12, CDK15, CDO1, CDPF1, CEBPD, CELSR1, CEP112, CEP95, CERS2, CERS6, CERT1, CETN2, CFAP20DC, CFAP276, CFAP418, CFAP90, CFHR3, CFL1, CFP, CGREF1, CGRRF1, CHAMP1, CHD1L, CHD3, CHLSN, CHM, CHMP4B, CHRDL1, CHRNA10, CHRNA6, CIAO1, CIAO2B, CILK1, CKLF, CKMT1A, CLCN4, CLDN12, CLEC18B, CLEC2D, CLMN, CLN5, CLRN1, CLYBL, CMKLR2, CNKSR1, CNKSR2, CNOT6, CNPY4, CNTN1, CNTN6, CNTNAP3, COA1, COG8, COL11A1, COL1A2, COL21A1, COL24A1, COL3A1, COL4A1, COL4A5, COL4A6, COL5A2, COL8A1, COL9A1, COLEC12, COMMD1, COPG1, COPS6, COPS7A, COPS8, COPZ2, COQ9, CORO1B, CORT, COX10, COX17, COX19, COX4I1, COX7A2, CP, CPEB2, CPLX2, CPM, CPNE2, CPNE4, CPNE8, CPO, CPS1, CPSF6, CPVL, CRABP1, CREG2, CREM, CRISPLD2, CRLF3, CRNKL1, CROT, CRPPA, CRTAC1, CRYBA1, CRYBG3, CRYM, CSMD1, CSMD3, CSNK1G2, CSNK2A2, CSRP2, CST3, CTBP2, CTF1, CTNNB1, CTSA, CTSF, CTSH, CTSS, CTTNBP2, CTXN2, CUEDC2, CUZD1, CXADR, CYB561D2, CYB5R3, CYC1, CYP26A1, CYP4V2, CYP7B1, CZIB, DAB2, DACH1, DBNDD1, DBT, DBX1, DBX2, DCAF10, DCAF17, DCAF4L1, DCLK3, DCN, DCP1A, DCTD, DCTN2, DCUN1D2, DCUN1D4, DDA1, DDAH2, DDB2, DDHD1, DDRGK1, DDX25, DDX28, DDX4, DENND11, DENND2C, DENND5B, DESI1, DGKH, DHRS2, DHRS4L2, DHRS7B, DHX32, DHX57, DICER1, DIO3, DIP2B, DLGAP1, DLK2, DLL4, DMTF1, DNAH10, DNAI3, DNAJB9, DNAJC1, DNAJC12, DNAJC16, DNAJC24, DNASE1L1, DNHD1, DNM3, DOC2A, DOCK4, DOHH, DOK6, DOLK, DPPA4, DPY19L3, DRAP1, DRC1, DRD2, DRGX, DROSHA, DSC2, DSC3, DSE, DSP, DTNBP1, DTX1, DTYMK, DUSP26, DYNC1LI2, DYNC2H1, DYNC2I2, DYNLT2, DYNLT5, DYRK2, DYRK4, DYSF, DZIP1L, E2F3, EAF1, EBF2, ECI1, ECM2, EDIL3, EEA1, EEF1AKMT3, EEF1D, EFCAB14, EFHC2, EFNB2, EGFL8, EHBP1, EHD2, EHHADH, EIF1AX, EIF2AK4, EIF2D, EIF2S3, EIF2S3B, EIF4H, ELF1, ELF4, ELMO1, ELMOD1, ELN, ELOF1, ELP2, ELP5, EMC9, EMILIN2, EML6, EMP3, EMX2, EN1, ENDOD1, ENSA, EPAS1, EPB41, EPB41L4B, EPCAM, EPHA10, EPHA2, EPHA5, EPHA6, EPHX1, EPM2AIP1, EPOP, ERC2, ERCC6L2, ERI3, ERICH5, ERLIN2, ERP29, ERVK3-1, ESAM, ESCO1, ESD, ESRRG, ESYT1, ESYT3, ETNK1, ETV1, EVA1B, EVC, EVX1, EVX2, EXTL2, F2R, F2RL1, FABP7, FAF1, FAH, FAM114A1, FAM114A2, FAM120C, FAM135A, FAM149A, FAM171B, FAM181B, FAM194C, FAM20B, FAM217B, FAM234B, FAM3C, FAM43A, FAM50A, FAM81A, FAM8A1, FANCL, FAS, FAT1, FAXC, FBLN5, FBN1, FBXL12, FBXL4, FBXO30, FBXO32, FBXO45, FBXO9, FBXW4, FDXACB1, FER1L5, FER1L6, FGD4, FGF10, FHDC1, FHIP1A, FHOD3, FIBIN, FIS1, FITM2, FKBP2, FKTN, FLNB, FLNC, FLOT1, FLRT2, FLT4, FN1, FNBP4, FNDC3A, FOXD4, FOXN2, FOXN4, FOXO1, FOXP1, FRK, FRMD5, FRMD6, FRRS1L, FSBP, FST, FSTL1, FSTL4, FSTL5, FTL, FUBP3, FUCA2, FUT9, FXR1, FXYD7, FZD3, G0S2, GABARAP, GABPB2, GABRB1, GABRR1, GADD45A, GADD45B, GADD45GIP1, GALNT13, GALNT2, GAN, GBA1, GCC1, GCC2, GCNA, GCNT4, GDAP1L1, GDAP2, GDF10, GDF11, GDF3, GDPD1, GET3, GFER, GFOD1, GGA2, GIN1, GIPC1, GJC1, GLB1, GLMP, GLRA2, GLRA3, GLRX, GLTP, GLUD2, GLYATL2, GMCL1, GNA13, GOLGA2, GOLGA5, GOLGA7B, GOPC, GPAM, GPATCH2L, GPC4, GPD2, GPHRA, GPHRB, GPKOW, GPR12, GPR135, GPR155, GPR157, GPR26, GPR37, GPR52, GPR61, GPR63, GPR75, GPR83, GPR88, GPRASP1, GPRIN3, GPX4, GRAMD1B, GRB10, GRB2, GREB1, GREB1L, GREM2, GRHPR, GRIN1, GRIP1, GRK4, GRK6, GRM4, GRTP1, GSAP, GSG1L, GSKIP, GSPT1, GSTZ1, GTF2A1, GTF2F1, GTF3C4, GTPBP10, GTPBP6, GUCA1B, GUF1, GULP1, GUSB, GYS2, H1-4, H2AC11, H2AC14, H2AC21, H2AJ, H2AX, H2BC14, H3C7, H4C11, H4C3, H4C4, HADHA, HADHB, HAGH, HAPLN1, HAS2, HAX1, HDAC2, HDX, HEATR6, HECW2, HELQ, HELZ, HEPH, HEY1, HFM1, HIBADH, HINT2, HIRIP3, HIVEP3, HLA-DPB1, HLA-E, HMCES, HMCN1, HMG20B, HMGA1, HNRNPA3, HNRNPD, HNRNPH2, HOMER1, HOMEZ, HOPX, HOXA10, HOXA4, HOXA7, HOXA9, HOXB4, HR, HRK, HS1BP3, HSCB, HSD11B2, HSD17B1, HSD17B10, HSF5, HSPA1A, HSPA1B, HSPB1, HSPBAP1, HTATSF1, HTR2C, HVCN1, HYAL2, HYCC2, IARS2, ICE1, IER3, IFI16, IFITM2, IFNAR2, IFT122, IFT22, IFT25, IFT52, IFT74, IGFBP7, IGFN1, IGSF11, IGSF22, IKZF5, IL13RA1, IL16, IL17D, IL1RAPL2, IL4R, ILRUN, IMMP1L, IMPG2, INHBA, INHBB, INO80C, INO80D, INO80E, INVS, IPPK, IQCC, IQCJ, IRAK2, IRAK4, IREB2, IRS4, ISL1, ISYNA1, ITGA2, ITGA5, ITGA9, ITIH5, ITM2C, ITPR2, ITPRID2, ITSN2, JAK3, JCAD, JMJD4, JMJD8, JMY, KANK2, KAZALD1, KBTBD6, KCND2, KCNE1, KCNG1, KCNH7, KCNJ14, KCNJ4, KCNK2, KCNK3, KCNMA1, KCNMB2, KCNS2, KCNS3, KCTD13, KCTD14, KDM2A, KDM5D, KDSR, KEAP1, KHNYN, KICS2, KIF16B, KIF24, KIFC3, KLHDC8B, KLHL11, KLHL18, KLHL23, KLHL32, KLHL42, KLHL8, KMT2A, KNDC1, KPNA3, KPNA5, KRABD5, KRAS, KRIT1, KRT8, KXD1, L1TD1, L2HGDH, L3MBTL4, LACTB2, LAMA1, LAMB4, LAMP1, LAMTOR4, LARP1, LARP4B, LATS1, LCOR, LCORL, LCP1, LDB3, LDLRAD3, LDLRAP1, LENG1, LEPR, LEPROTL1, LGALS1, LGI1, LGI2, LGMN, LHFPL4, LHFPL6, LHX4, LIN7C, LINS1, LLPH, LMAN2, LMAN2L, LMBR1, LMBRD2, LMNB2, LNPK, LNX2, LONP1, LONRF1, LONRF2, LPAR1, LPAR6, LPCAT4, LRFN1, LRFN2, LRFN5, LRP2BP, LRP6, LRRC17, LRRC3B, LRRC40, LRRC57, LRRC61, LRRC7, LRRC8B, LRRD1, LRRFIP2, LRRTM2, LSAMP, LSM11, LSR, LTB4R, LTN1, LUC7L3, LUM, LURAP1L, LUZP1, LVRN, LXN, LYPD5, LYPD6, LYRM1, LYRM2, LYRM4, LYRM7, MAD2L2, MAF, MAFA, MAGED2, MAGEE2, MAGI3, MALRD1, MAP1A, MAP1B, MAP2K2, MAP2K6, MAP3K13, MAP3K2, MAP3K3, MAP3K6, MAP3K7, MAP3K7CL, MAPK14, MAPK1IP1L, MAPKAPK3, MAPKAPK5, MARCHF5, MAT2A, MBNL2, MBNL3, MBTPS2, MCF2L2, MCHR1, MCRS1, MCTP2, MDGA2, MDH1, MDH2, MDK, MDM4, ME3, MED12L, MED14, MED18, MEF2A, MEGF11, MEMO1, METTL18, METTL9, MFAP2, MFAP4, MGA, MGST2, MICA, MICAL3, MICU3, MIEF1, MINDY2, MINPP1, MIP, MKLN1, MLH1, MLLT3, MMAB, MME, MMGT1, MMP14, MMP16, MMRN1, MOB1B, MOB2, MOB3C, MOCOS, MORC4, MORF4L2, MORN2, MOSMO, MOXD1, MPP3, MPP4, MRAP, MRAS, MREG, MRI1, MRM1, MRPL28, MRPL4, MRPL43, MRPL49, MRPL54, MRPS14, MRPS25, MRPS28, MRPS30, MSANTD2, MSANTD3, MSI2, MSN, MSRB1, MSTO1, MTHFS, MTMR1, MTMR14, MTMR4, MTMR9, MTUS1, MTUS2, MTX3, MUC20, MXD1, MXI1, MXRA5, MXRA7, MXRA8, MYADM, MYC, MYCBP2, MYL6, MYO1E, MYO3A, MYO9A, MYOM2, MYPOP, MYRIP, MYSM1, MYT1L, MZT2A, NAA16, NAA35, NAF1, NAIP, NANOS1, NAP1L3, NAPG, NARS2, NAV2, NBPF14, NBPF20, NBPF3, NBPF8, NCAN, NCBP3, NCKAP1, NCKAP1L, NDUFA8, NDUFA9, NDUFAF3, NDUFB10, NDUFB11, NDUFB7, NDUFS3, NDUFS6, NDUFV2, NEBL, NECAP2, NEDD9, NELL1, NEO1, NES, NETO2, NEUROD4, NEUROG1, NFAT5, NFRKB, NFU1, NFXL1, NGLY1, NHERF1, NHLH1, NHLH2, NHLRC1, NHLRC2, NIBAN2, NIM1K, NINJ1, NIPA1, NKAIN2, NKAP, NKRF, NKTR, NKX3-1, NLGN4X, NME5, NMRAL1, NMT1, NOC2L, NOVA1, NOXRED1, NPAT, NPHP1, NPIPA5, NPM2, NPR3, NPTX2, NPY2R, NR6A1, NRBP1, NRG1, NRG4, NRN1, NRP1, NRSN2, NSF, NSG1, NSL1, NSUN6, NT5C, NUB1, NUBP2, NUDC, NUDT16L1, NUDT17, NUDT2, NUDT21, NUDT3, NUDT4, NUFIP1, NUP42, NUS1, NWD2, NXPH2, NXT2, ODAD4, ODAPH, ODF2, OLFML3, OMG, OPHN1, ORAI1, ORC4, OSBP, OSBP2, OSBPL6, OSBPL8, OSER1, OSR1, OTUD4, OTULINL, OVGP1, P2RX3, P2RX4, P3H1, P4HB, PABPC1, PABPC3, PADI2, PAFAH1B2, PAK2, PALM2AKAP2, PANK1, PAPSS2, PAQR3, PAQR9, PARVA, PAXBP1, PBX3, PBXIP1, PCBD2, PCCB, PCDH11Y, PCDH15, PCDHB11, PCDHB12, PCDHGA2, PCDHGA6, PCDHGA7, PCDHGA8, PCDHGC3, PCLO, PCM1, PCYOX1L, PCYT1B, PDAP1, PDCL, PDE10A, PDE1A, PDE3B, PDE5A, PDE7B, PDGFD, PDGFRB, PDHB, PDIA2, PDIK1L, PDK1, PDLIM5, PDS5A, PDZD11, PDZRN4, PEAK1, PEF1, PEG10, PEG3, PER2, PEX5L, PFDN5, PFKFB1, PGAP1, PGD, PGM3, PGM5, PHC3, PHEX, PHF10, PHF14, PHF19, PHF20L1, PHF24, PHIP, PHKB, PHLDA1, PHLDB2, PHPT1, PIAS2, PID1, PIERCE1, PIGT, PIH1D1, PIK3AP1, PIK3CA, PIK3CB, PIK3R3, PIM1, PIN4, PIP4K2C, PIPOX, PIWIL4, PKDCC, PKIG, PKM, PLA2R1, PLAUR, PLCB1, PLCB4, PLCL2, PLEKHA3, PLEKHA4, PLEKHA5, PLEKHJ1, PLGRKT, PLK2, PLOD1, PLPPR5, PLS3, PMEL, PNKD, PNOC, PNPLA4, POGLUT1, POLA1, POLD2, POLN, POLR1A, POLR2J, POLR2L, POLR2M, POLR3A, POP4, POP7, POPDC1, POPDC3, POSTN, POTEF, POU2F1, POU5F2, PPFIBP2, PPIC, PPIL3, PPIL4, PPIP5K2, PPM1F, PPM1H, PPP1CA, PPP1R16B, PPP2R2C, PPP2R5E, PPP3R1, PPP5C, PPTC7, PRDM10, PRDM15, PRDM4, PRDM8, PRDX4, PRDX5, PREX2, PRG4, PRKCA, PRKX, PRMT1, PRMT8, PROSER1, PROX1, PRPF3, PRPF31, PRR14L, PRR4, PRRC1, PRRG1, PRRX1, PSD4, PSMB3, PSMB4, PSMD10, PSMD4, PSME4, PTBP1, PTCD2, PTGFR, PTP4A1, PTPN13, PTPN3, PTPN4, PTPN5, PTPRG, PTPRN, PTPRQ, PTRHD1, PUF60, PUM2, PURB, PWWP2A, PWWP3B, PYGO1, PYROXD2, QPCT, QSER1, QSOX2, R3HDM1, RAB10, RAB11FIP4, RAB13, RAB1B, RAB22A, RAB28, RAB2B, RAB35, RAB3GAP1, RAB5IF, RAB8B, RAD23A, RAD51AP2, RAD51B, RADX, RALGAPA2, RALY, RAP1GAP, RAPGEF2, RAPGEF4, RAPGEF5, RASGEF1B, RASGRF1, RASGRF2, RASGRP3, RASL10B, RASSF8, RBAK, RBBP4, RBBP5, RBBP6, RBBP7, RBFOX2, RBFOX3, RBM15, RBM23, RBM25, RBM26, RBM42, RBPJ, RC3H1, RC3H2, RDM1, RECQL4, REEP3, RELCH, RELL1, RELN, REPS2, RERGL, REST, REV3L, RFX2, RFX7, RFXANK, RGCC, RGMB, RGPD1, RGS17, RGS22, RGS4, RGS7, RHOC, RHOG, RHOJ, RHOU, RHOV, RIBC1, RIC1, RIC3, RIMOC1, RIMS3, RIN1, RINL, RMDN1, RMI1, RNASEH2A, RNASEH2C, RNASET2, RND3, RNF111, RNF181, RNF2, RNF213, RNF217, RNF32, RNF6, RNH1, RNMT, ROBO1, ROCK1, ROCK2, ROMO1, RPAP2, RPGRIP1L, RPH3A, RPL27, RPL29, RPL30, RPL38, RPL8, RPLP1, RPS15, RPS6KA2, RPS6KA3, RPS6KA4, RPS6KB2, RPS9, RPSA, RPUSD3, RRBP1, RSBN1, RSBN1L, RSKR, RTF2, RUBCN, RUFY2, RUNDC3A, RUVBL2, RYR2, S100A13, SACM1L, SACS, SAMD12, SAP30BP, SATB2, SBNO1, SCAF4, SCAI, SCAMP1, SCARA3, SCG3, SCHIP1, SCML4, SCN7A, SCPEP1, SDCBP, SDF2, SEC13, SEC22C, SEC24A, SEC61B, SEC61G, SEC63, SEL1L, SELENOM, SELENOP, SEMA5A, SEMA7A, SENP6, SEPTIN11, SEPTIN7, SERF1B, SERF2, SERPINB1, SERPINI1, SERTAD3, SEZ6, SF3A1, SFMBT1, SFMBT2, SFR1, SGCE, SGCZ, SGIP1, SGK1, SGMS1, SGTB, SH2D5, SH3BGRL3, SH3GL1, SH3GL2, SH3GLB1, SH3RF1, SH3RF3, SH3YL1, SHC4, SHISA2, SHROOM4, SIAH2, SIK1, SIK2, SIMC1, SIPA1L1, SIRAL2, SLC10A4, SLC13A4, SLC16A10, SLC16A14, SLC16A4, SLC16A9, SLC18A1, SLC1A1, SLC1A6, SLC22A15, SLC24A1, SLC24A2, SLC25A16, SLC25A3, SLC25A36, SLC25A46, SLC25A51, SLC25A6, SLC2A1, SLC30A6, SLC30A7, SLC35A2, SLC35A3, SLC35A4, SLC36A4, SLC37A3, SLC38A1, SLC38A6, SLC38A9, SLC39A7, SLC45A2, SLC4A2, SLC4A7, SLC5A7, SLC60A1, SLC66A3, SLC6A11, SLC6A6, SLC7A1, SLC9A7, SLC9A9, SLC9B1, SLC9D1, SLCO5A1, SLIT2, SLMAP, SMAD6, SMARCA1, SMARCA2, SMARCA5, SMARCD3, SMC3, SMCO2, SMG1, SMG7, SMIM18, SMIM20, SMOC2, SMPD2, SMPDL3A, SMS, SMYD4, SNAPIN, SNCAIP, SNIP1, SNN, SNTB2, SNTG1, SNUPN, SNX17, SNX3, SNX30, SOCS2, SOCS4, SOCS6, SOHLH2, SON, SORCS1, SORCS3, SOS1, SOWAHA, SOX1, SOX14, SP9, SPA17, SPAG1, SPAG17, SPARC, SPART, SPAST, SPATA17, SPATA6L, SPATA9, SPATC1L, SPCS3, SPECC1L, SPHK1, SPHKAP, SPIRE1, SPOCK3, SPR, SPRED1, SPRY3, SPSB1, SPTBN4, SQSTM1, SRD5A1, SREK1, SREK1IP1, SRI, SRP54, SRPX2, SRRM1, SRSF12, SRSF9, SS18L1, SSNA1, SSR1, SSR2, SSTR2, SSUH2, SSX2IP, ST18, ST3GAL5, ST6GAL1, ST6GALNAC3, ST8SIA5, ST8SIA6, STARD13, STAT6, STC2, STEAP2, STK25, STK3, STN1, STRA6, STRADB, STX17, STX5, STX6, STXBP3, STXBP5, STYX, SUCO, SUGT1, SULF1, SUMF1, SUMO2, SUMO3, SUPT6H, SUSD2, SUZ12, SV2C, SVEP1, SWI5, SYAP1, SYCP3, SYDE1, SYNJ2BP, SYT10, SYT2, SYT9, SYTL5, TACO1, TACR3, TADA3, TAMM41, TAOK1, TARBP1, TARBP2, TAS2R10, TAS2R13, TAS2R14, TAS2R19, TAS2R20, TAS2R3, TAS2R30, TAS2R31, TAS2R46, TAS2R5, TAS2R50, TAS2R8, TBC1D24, TBC1D30, TBC1D8, TBC1D8B, TBCE, TBCEL, TBL1XR1, TBL1Y, TBL2, TBPL1, TCEAL1, TCEAL4, TCEAL8, TCEAL9, TCERG1, TCF19, TCHH, TCN2, TCP11L1, TCTA, TDRD3, TDRD6, TEDC1, TEDC2, TEK, TENM3, TENT2, TENT4B, TERB1, TERF2IP, TF, TGFB2, TGFB3, THAP6, THBS4, THNSL1, THOC6, THOP1, TIAL1, TIE1, TIGD7, TIMM17B, TIMP1, TLK1, TLN1, TM4SF1, TMC1, TMCC3, TMED1, TMED4, TMED8, TMED9, TMEM106C, TMEM131L, TMEM132B, TMEM158, TMEM160, TMEM168, TMEM169, TMEM170B, TMEM176A, TMEM176B, TMEM181, TMEM182, TMEM184C, TMEM214, TMEM229A, TMEM229B, TMEM237, TMEM245, TMEM263, TMEM268, TMEM273, TMEM33, TMEM38A, TMEM47, TMEM59L, TMEM64, TMEM65, TMEM74B, TMF1, TMOD1, TMOD2, TMSB10, TMTC4, TMUB1, TNFRSF1A, TNIP2, TNN, TNS2, TNS3, TOM1L1, TOMM20, TOMM40L, TOP1, TP53I3, TP53TG3D, TPD52, TPGS2, TPH1, TPR, TRAPPC2, TRHDE, TRHR, TRIB1, TRIM2, TRIM33, TRIM44, TRIM5, TRIM69, TRIP11, TRIR, TRIT1, TRMT9B, TRNAU1AP, TRPC3, TRPC4, TRPT1, TSC22D2, TSC22D4, TSEN2, TSPAN13, TSPAN17, TSPAN4, TSPAN6, TSPAN9, TSPYL2, TSPYL5, TSR2, TTC23, TTC3, TTC36, TTC39C, TTC9B, TTI2, TTLL11, TTLL5, TTPAL, TUBA1B, TUBB4A, TUBB4B, TUFM, TUT7, TXLNA, TXNDC11, U2AF2, UACA, UBAP1L, UBB, UBE2D1, UBE2E2, UBE2G1, UBE2NL, UBE2QL1, UBE2W, UBE3D, UBR2, UBR3, UBXN6, UBXN7, UCHL3, UEVLD, UFD1, UFL1, UNC13A, UNC45A, UNC5C, UNC5CL, UQCC3, UQCR10, UQCRC1, URB1, URM1, UROD, USP10, USP14, USP24, USP31, USP36, USP37, USP50, USP6, USP9Y, USPL1, UTP23, UTP4, UTS2, UTS2B, UTY, UXS1, VAPB, VASH2, VASN, VAV3, VCP, VCPIP1, VKORC1L1, VMA21, VMA22, VN1R1, VPS13C, VPS25, VPS37A, VPS50, VSX1, VSX2, VTI1A, WASF2, WASL, WBP2NL, WDR27, WDR49, WDR53, WDR54, WDR86, WIPI1, WNT9A, WRAP53, WRAP73, XPNPEP3, XPO6, XRCC3, YAF2, YEATS4, YIF1A, YIPF2, YIPF6, YKT6, YTHDC2, YTHDF3, YWHAG, YY2, ZBTB10, ZBTB11, ZBTB14, ZBTB16, ZBTB21, ZBTB25, ZBTB33, ZBTB41, ZBTB44, ZBTB46, ZBTB49, ZBTB7B, ZBTB8B, ZBTB9, ZC3H11D, ZC3H7A, ZC3H8, ZCCHC24, ZCCHC7, ZDHHC1, ZDHHC13, ZDHHC14, ZDHHC16, ZDHHC21, ZDHHC7, ZFC3H1, ZFP28, ZFP64, ZFP69B, ZFP91, ZFR, ZFYVE19, ZFYVE9, ZIC2, ZIC5, ZKSCAN8, ZMAT4, ZMYM2, ZMYM6, ZNF10, ZNF12, ZNF155, ZNF169, ZNF17, ZNF175, ZNF195, ZNF20, ZNF202, ZNF207, ZNF229, ZNF24, ZNF248, ZNF254, ZNF280D, ZNF32, ZNF326, ZNF33A, ZNF347, ZNF35, ZNF37A, ZNF385B, ZNF385D, ZNF394, ZNF398, ZNF426, ZNF432, ZNF439, ZNF440, ZNF451, ZNF460, ZNF470, ZNF471, ZNF483, ZNF493, ZNF506, ZNF507, ZNF510, ZNF518A, ZNF519, ZNF528, ZNF529, ZNF543, ZNF552, ZNF559, ZNF566, ZNF568, ZNF571, ZNF572, ZNF573, ZNF578, ZNF585B, ZNF607, ZNF610, ZNF654, ZNF655, ZNF66, ZNF660, ZNF662, ZNF667, ZNF676, ZNF677, ZNF69, ZNF709, ZNF717, ZNF721, ZNF728, ZNF736, ZNF737, ZNF749, ZNF761, ZNF770, ZNF772, ZNF773, ZNF780B, ZNF787, ZNF800, ZNF81, ZNF835, ZNF843, ZNRF2, ZSCAN21, ZSWIM2, ZUP1, ZXDA, ZXDB, ZYG11B

Column: 41598_2018_26495_MOESM5_ESM.xlsx-M3-Molecules
Caption: performed RNA-Seq on ASD and control neurons at two time points after neural induction (3**5**)  Supplementary data file 4
Genes (9): CAMK4, CHRNA5, DBT, F2RL1, GLRX, NDUFA9, PPM1H, SH3GLB1, YWHAG

Column: 41598_2018_26495_MOESM5_ESM.xlsx-M6-Molecules
Caption: performed RNA-Seq on ASD and control neurons at two time points after neural induction (3**5**)  Supplementary data file 4
Genes (25): AASDHPPT, ARRB1, ASNS, ATG16L1, CD247, CNTN1, FRK, GABRB1, HSD17B1, LEPR, ME3, MINPP1, MRI1, MTHFS, MXD1, MYC, NUDT21, ORC4, PAFAH1B2, PPP1R16B, RHOV, RPSA, RYR2, SLC1A1, TF

Column: 41598_2018_26495_MOESM5_ESM.xlsx-M7-Molecules
Caption: performed RNA-Seq on ASD and control neurons at two time points after neural induction (3**5**)  Supplementary data file 4
Genes (20): ACER2, CRABP1, DNAJB9, EEA1, EIF1AX, EPB41, GPAM, GTF3C4, IFNAR2, MAPKAPK5, MMP16, NARS2, NR6A1, NUDT4, PPIP5K2, RGS4, RHOU, SLC7A1, SOCS4, TSEN2

Column: 41598_2018_26495_MOESM5_ESM.xlsx-M8-Molecules
Caption: performed RNA-Seq on ASD and control neurons at two time points after neural induction (3**5**)  Supplementary data file 4
Genes (22): ADAR, ATG5, BPNT2, COX10, F2R, GNA13, GTF2A1, IPPK, ITPR2, KDSR, MAT2A, PCBD2, POLR1A, PPP3R1, PSME4, ROCK2, SEL1L, SGMS1, SLC18A1, SMPDL3A, SRD5A1, STYX

Column: 41598_2018_26495_MOESM5_ESM.xlsx-M9-Molecules
Caption: performed RNA-Seq on ASD and control neurons at two time points after neural induction (3**5**)  Supplementary data file 4
Genes (13): AKAP14, DNAJC1, DYNC2H1, EPAS1, GPR37, IGFBP7, IL1RAPL2, IRS4, NRP1, PAPSS2, SEPTIN11, TEK, WNT9A

Column: 41598_2018_26495_MOESM5_ESM.xlsx-M12-Molecules
Caption: performed RNA-Seq on ASD and control neurons at two time points after neural induction (3**5**)  Supplementary data file 4
Genes (21): ABHD3, AOC3, ASIC2, CHRNA10, DLL4, EXTL2, GRIP1, GYS2, IL17D, ITGA9, MED12L, NXPH2, PGM5, PLCL2, RPS6KA3, SH3GL2, SOCS2, SORCS1, SOX14, SPR, VAV3

Column: 41598_2018_26495_MOESM5_ESM.xlsx-M13-Molecules
Caption: performed RNA-Seq on ASD and control neurons at two time points after neural induction (3**5**)  Supplementary data file 4
Genes (7): CAMKK1, EHHADH, KRAS, MRAS, PNOC, TBL1Y, USP9Y

Column: 41598_2018_26495_MOESM5_ESM.xlsx-M15-Molecules
Caption: performed RNA-Seq on ASD and control neurons at two time points after neural induction (3**5**)  Supplementary data file 4
Genes (21): AIFM1, COL1A2, DIO3, EFNB2, EIF2S3, FLT4, GLUD2, IARS2, KCNJ4, LPAR6, MOCOS, PDE1A, PGM3, PIM1, POLA1, PRPF3, PSMD10, PTPN13, RBBP7, SMC3, TSPAN6

Column: 41598_2018_26495_MOESM5_ESM.xlsx-M16-Molecules
Caption: performed RNA-Seq on ASD and control neurons at two time points after neural induction (3**5**)  Supplementary data file 4
Genes (6): CAPN6, ISL1, MME, PPFIBP2, RPLP1, SGK1

Column: 41598_2018_26495_MOESM5_ESM.xlsx-M17-Molecules
Caption: performed RNA-Seq on ASD and control neurons at two time points after neural induction (3**5**)  Supplementary data file 4
Genes (15): A2M, ANGPTL1, APH1A, CELSR1, ESD, FLNC, HLA-E, PARVA, PIP4K2C, PIPOX, RHOJ, SLC35A2, TIMP1, TNFRSF1A, WIPI1

Column: 41598_2018_26495_MOESM5_ESM.xlsx-M20-Molecules
Caption: performed RNA-Seq on ASD and control neurons at two time points after neural induction (3**5**)  Supplementary data file 4
Genes (5): AGO2, E2F3, HDAC2, SSX2IP, TIE1

Column: 41598_2018_26495_MOESM5_ESM.xlsx-M21-Molecules
Caption: performed RNA-Seq on ASD and control neurons at two time points after neural induction (3**5**)  Supplementary data file 4
Genes (5): DCN, GADD45A, MYO1E, NME5, TGFB3

Column: 41598_2018_26495_MOESM5_ESM.xlsx-M23-Molecules
Caption: performed RNA-Seq on ASD and control neurons at two time points after neural induction (3**5**)  Supplementary data file 4
Genes (6): ABL2, CKLF, MED14, NAIP, SNTB2, TAMM41

Column: 41598_2018_26495_MOESM3_ESM.xlsx-135_DIV_DEGs-Ensembl_Gene_ID
Caption: previously identified in the patients through copy number variation (CNV) analysis28 or whole exome sequencing29,**3**  Supplementary data File 2
Genes (196): AHR, AHRR, ALX1, ANKRD18A, ANKRD18B, ANKRD34B, ARHGAP20, ARHGAP25, ARHGAP36, ARX, ASTN1, ATP13A4, BARHL1, BCAT1, BCL6, C1QL1, C1R, C1RL, C1S, C6orf141, CALB1, CASQ1, CAVIN2, CCNO, CD163, CD59, CDH1, CDH8, CDKN2B, CHI3L1, CHRNA6, CLEC19A, COL21A1, COL4A5, COL4A6, CORO2B, CPXM2, CRACR2A, CSRP2, CTNNA3, CTSB, CTXND1, CYS1, DBX1, DGKH, DLX1, DLX5, DLX6, DMRTA1, DPYD, DSP, EBF1, EDN3, EFHB, ELF4, EMX2, EPAS1, EPHA8, EXOC3L1, F5, FAM81B, FEZF2, FGF8, FOXG1, GABRA1, GABRA3, GABRB2, GABRR1, GALC, GALNT10, GALNT5, GBP2, GDA, GLI1, GLIS1, GPR50, GRAMD2B, GRIA1, GRPR, HEPH, HLA-DRB5, HOXB6, HOXB8, HOXB9, HS3ST4, HSD11B2, HTR1D, HTR2C, IAPP, IGSF1, IL1R1, IL33, IL7R, INHBE, ITM2A, KDR, KIRREL3, KLF8, KNDC1, LGI2, LGR5, LIN28B, LRP8, LRRC53, LRRC61, MAB21L2, MAD2L1, MRI1, MUC19, MYO3A, NEDD9, NETO1, NKX2-1, NPIPA5, NR2E1, NRK, NRP1, OMD, OTULINL, P2RX5, PAX2, PCDHA12, PCDHB2, PCDHGB6, PDGFD, PDP1, PEG3, PGAM5, PI16, PLAAT4, PLPPR4, POLR3G, POTEE, POTEF, PRAME, PROCR, PROKR2, PTPRT, RAC3, RADX, RHBDL3, RNF125, RNF128, RPL12, RPL28, RRAD, SAT1, SCGB3A2, SDC4, SEL1L3, SEMA5A, SHH, SINHCAF, SIX6, SLC16A12, SLC1A6, SLC2A12, SLC35F2, SLC5A12, SLC6A15, SLC6A5, SLCO6A1, SLN, SMIM24, SP140L, SPAG6, SPARCL1, SPATA18, STC1, STK26, STOML3, STRA6, SULF1, SYNM, TAC3, TDRD7, TEX26, TFF3, THSD7B, TIPE3, TLE6, TMEM132B, TMPRSS5, TRIM6, TUNAR, UBXN10, VAT1L, VAX1, VSNL1, WIF1, XCL1, XDH, ZIM2, ZNF671, ZNF727, ZNF785

Column: 41598_2018_26495_MOESM3_ESM.xlsx-135_DIV_DEGs-Gene
Caption: previously identified in the patients through copy number variation (CNV) analysis28 or whole exome sequencing29,**3**  Supplementary data File 2
Genes (196): AHR, AHRR, ALX1, ANKRD18A, ANKRD18B, ANKRD34B, ARHGAP20, ARHGAP25, ARHGAP36, ARX, ASTN1, ATP13A4, BARHL1, BCAT1, BCL6, C1QL1, C1R, C1RL, C1S, C6orf141, CALB1, CASQ1, CAVIN2, CCNO, CD163, CD59, CDH1, CDH8, CDKN2B, CHI3L1, CHRNA6, CLEC19A, COL21A1, COL4A5, COL4A6, CORO2B, CPXM2, CRACR2A, CSRP2, CTNNA3, CTSB, CYS1, DBX1, DGKH, DLX1, DLX5, DLX6, DMRTA1, DPYD, DSP, EBF1, EDN3, EFHB, ELF4, EMX2, EPAS1, EPHA8, EXOC3L1, F5, FAM81B, FEZF2, FGF8, FOXG1, GABRA1, GABRA3, GABRB2, GABRR1, GALC, GALNT10, GALNT5, GBP2, GDA, GLI1, GLIS1, GPR50, GRAMD2B, GRIA1, GRPR, HEPH, HLA-DRB5, HOXB6, HOXB8, HOXB9, HS3ST4, HSD11B2, HTR1D, HTR2C, IAPP, IGSF1, IL1R1, IL33, IL7R, INHBE, ITM2A, KDR, KIRREL3, KLF8, KNDC1, LGI2, LGR5, LIN28B, LRP8, LRRC53, LRRC61, MAB21L2, MAD2L1, MRI1, MUC19, MYO3A, NEDD9, NETO1, NKX2-1, NPIPA5, NR2E1, NRK, NRP1, OMD, OTULINL, P2RX5, PAX2, PCDH20, PCDHA12, PCDHB2, PCDHGB6, PDGFD, PDP1, PEG3, PGAM5, PI16, PLAAT4, PLPPR4, POLR3G, POTEE, POTEF, PRAME, PROCR, PROKR2, PTPRT, RAC3, RADX, RHBDL3, RNF125, RNF128, RPL12, RPL28, RRAD, SAT1, SCGB3A2, SDC4, SEL1L3, SEMA5A, SHH, SINHCAF, SIX6, SLC16A12, SLC1A6, SLC2A12, SLC35F2, SLC5A12, SLC6A15, SLC6A5, SLCO6A1, SLN, SMIM24, SP140L, SPAG6, SPARCL1, SPATA18, STC1, STK26, STOML3, STRA6, SULF1, SYNM, TAC3, TDRD7, TEX26, TFF3, THSD7B, TIPE3, TLE6, TMEM132B, TMPRSS5, TRIM6, TUBB8, TUNAR, UBXN10, VAT1L, VAX1, VSNL1, WIF1, XCL1, XDH, ZIM2, ZNF671, ZNF785

Column: 41598_2018_26495_MOESM3_ESM.xlsx-Overlap_with_SFARI-Overlap_with_SFARI; 41598_2018_26495_MOESM3_ESM.xlsx-Overlap_with_SFARI-Unnamed_2
Caption: previously identified in the patients through copy number variation (CNV) analysis28 or whole exome sequencing29,**3**  Supplementary data File 2
Genes (5): ARX, KIRREL3, P2RX5, SEMA5A, SPARCL1

Column: 41598_2018_26495_MOESM2_ESM.xlsx-35_DIV_DEGs-Ensembl_Gene_ID
Caption: performed. These lines were analyzed for pluripotency (Suppl. Figure 1) and karyotypic stability (Suppl. **Figure 2**)  Supplementary data file 1
Genes (370): ABCA8, ACOT9, ACTG2, ADAM20, ADGRG6, AFP, AHNAK, AK4, ALX1, ALX4, ANGPTL1, ANKRD1, ANXA1, ANXA2, ANXA3, ANXA6, AP1M2, APLN, APOE, ARHGDIB, ARL4A, ARSI, ARX, ASPN, ATP8A1, AXL, B3GAT2, BARX1, BDNF, BGN, BHLHE22, BLVRB, BMP4, BMP5, BOK, C12orf75, CAPN6, CAPSL, CARD10, CASQ1, CCDC160, CCDC8, CD248, CD9, CDC42EP5, CEACAM21, CEBPD, CFI, CGNL1, CHRNA6, CLDN6, CMKLR2, CNPY1, COL11A1, COL12A1, COL15A1, COL1A1, COL21A1, COL24A1, COL3A1, COL4A5, COL4A6, COL5A2, COL8A1, COLEC12, CPA4, CPM, CPS1, CRYBG3, CSRP2, CTF1, CTSH, CYP1B1, CYP26A1, CYP26C1, CYTL1, DAB2, DCDC2, DCN, DDIT4L, DIO2, DIO3, DIRAS3, DLGAP1, DMRTA2, DNAH10, DNAJC1, DOCK4, DSC2, DSC3, EBF2, ECM2, EDN1, EGFL7, ELN, EMP3, EMX2, EN2, EPCAM, EPCIP, EPDR1, EPHA2, ERICH5, F2RL1, FAM114A1, FAM43A, FAM81B, FBN1, FER1L6, FEZF2, FGF10, FGF19, FILIP1L, FLI1, FLNB, FN1, FOXA1, FOXA2, FOXP1, FSTL1, FZD5, GABRA3, GADD45B, GCNT4, GDF3, GDF6, GDF7, GLI1, GLRA3, GNG11, GNRH1, GPC4, GPD2, GPR37, GPRIN3, GRAMD2B, H2AC13, HAPLN1, HEPH, HOPX, HOXA10, HOXA9, HOXC6, HS3ST4, HSD17B14, HSPB1, HSPB8, HTR2C, IER3, IGFBP3, IGFBP7, IGFN1, IGSF1, IL15RA, IRS4, ISL1, ISLR, ITGA1, ITGA2, ITIH2, ITIH3, ITIH5, JAK3, KAZALD1, KDELR3, KIRREL2, KLF5, KRT8, LAMA2, LDHAL6A, LGALS1, LGI2, LHX8, LMCD1, LMOD1, LMX1A, LNX1, LPAR1, LPL, LRRC17, LRRC3B, LRRTM2, LUM, LXN, MAB21L2, MAF, MAGEA12, MAP1LC3C, MATN2, MBNL2, MDGA2, MEOX2, METRN, MFAP4, MFAP5, MFGE8, MICA, MICB, MME, MMP14, MMRN1, MSTN, MUC13, MUC2, MUC3A, MUC6, MXRA8, MYBPC1, MYH9, MYL9, NBPF4, NEBL, NEDD9, NHLH2, NKX2-1, NKX2-5, NKX3-2, NPPA, NPPB, NPR3, NPY2R, NRK, NUPR1, OLFML1, OLFML2A, OLFML3, OR4M2B, OR7D2, ORM1, OSR1, OTULINL, P3H2, PAPSS2, PBXIP1, PCDHB13, PCDHGA4, PCDHGB2, PCDHGB3, PCDHGC3, PCYT1B, PDE1A, PDE5A, PDE7B, PDGFB, PDGFRB, PDYN, PEAR1, PGGHG, PHACTR2, PID1, PLA2G3, PLA2R1, PLAUR, PLCB2, PLK2, PLS3, PLXDC2, PNOC, POSTN, POTEE, POTEF, POTEI, POTEJ, PRDM8, PROCR, PTPRT, PWWP3B, RAB34, RASGEF1B, RASGRF2, RELN, RGMB, RGPD2, RGS1, RGS4, RGS5, RHOC, RHOJ, RIBC1, RNF144B, RSPH1, RSPO3, S100A11, SCPEP1, SDC2, SEC14L6, SELENOP, SEMA3C, SEMA3D, SERPINB1, SERPINH1, SERTM1, SFMBT2, SFRP4, SHC1, SHH, SHISA2, SHISA6, SHOC1, SIM1, SIRAL2, SIX3, SLC16A12, SLC17A8, SLC18A1, SLC1A6, SLC9A9, SMARCA1, SMS, SOSTDC1, SOX1, SP140L, SPARC, SPHK1, SPX, SRPX2, ST18, ST8SIA5, STARD13, STAT6, STRA6, STRC, SULF1, SULT1A1, SUSD2, SV2B, SV2C, SYNPO2, SYT9, TACR3, TAGLN, TBC1D8B, TBX18, TCEAL9, TCN2, TEK, TENM3, TFF3, TGFB3, TIMP1, TLL1, TLN1, TMEM100, TMEM109, TMEM176A, TMEM176B, TMEM273, TMEM64, TMEM71, TMPRSS3, TMT1A, TNMD, TNNC1, TNNI3, TP53TG3D, TPM1, TRH, TRHR, TRIM49B, TRPC4, TTC6, UNC5C, UTS2, VASN, ZIC2, ZIC3, ZIM2, ZNF257, ZNF385D, ZNF804B
